Paper: PMC12587114
Source: Rummagene, which extracts columns of genes from supplementary tables. Genes are given as human symbols even where the study used another organism, and not in the table's order.

Column: ol-31-01-15364.nxml-Table_I-Protein
Genes (13): TNFRSF9 FLNA LAMB1 ALCAM BTLA SPON2 GOLM1 LY96 PTX3 PTN RNASE4 GC CRP
